Paper: PMC3478165
Source: Rummagene, which extracts columns of genes from supplementary tables. Genes are given as human symbols even where the study used another organism, and not in the table's order.

Column: 1471-2164-13-412.nxml--Parent_gene
Caption: ribosomal protein pseudogenes in 16 human tissues are shown in Figure 1 and Table **3**  RP pseudogenes expression identified in Human Body Map 2.0 RNA-seq dataRPL21RPL7ARPS24RPS11RPL24RPL26RPS20RPLP1RPL7RPL10RPL39RPL13RPL6RPL32RPL13ARPL11
Genes (16): RPL24, RPS11, RPL7, RPL11, RPS20, RPLP1, RPL13, RPL21, RPL32, RPL10, RPL39, RPL7A, RPL26, RPL13A, RPL6, RPS24

Column: 1471-2164-13-412-S3.xls-rpkmTotal_rpgenes_txt-Gene
Caption: specific fashion (JS divergence <0.5 for all RP genes) (Table S2 in Additional file **3**)  Additional file 3 Table S2. RPKM expression values of RP genes in all 16 tissues  Click here for file
Genes (74): RPL10A, RPS28, RPL3, RPL21, RPL38, RPL7A, RPL15, RPL31, RPL23, RPS10, RPLP0, RPS29, RPL12, RPS9, RPS21, RPL18, RPL36A, RPS11, RPL27, RPL10, RPL22, RPL28, RPS6, RPL8, RPL6, RPL13A, RPS8, RPL4, RPL34, RPL29, RPL13, RPS5, RPS25, RPL36, RPL26, RPL35, RPL41, RPL35A, RPS4X, RPS2, RPS17, RPS15, RPL37A, RPSA, RPS13, RPLP1, RPS7, RPL14, RPL32, RPLP2, RPS24, RPL7, RPS15A, RPS27A, RPS12, RPL5, RPS3, RPS14, RPS23, RPL39, RPL19, RPS20, RPL18A, RPS3A, RPL17, RPL24, RPS27, RPL11, RPL30, RPL9, RPS16, RPL27A, RPS19, RPL37
